Paper: PMC4090050
Source: Rummagene, which extracts columns of genes from supplementary tables. Genes are given as human symbols even where the study used another organism, and not in the table's order.

Column: v1.xml-Table_1-Time_Point
Genes (8): LDHC, SYCP1, TPTE, PRSS50, LUZP4, TAF7L, CRISP2, PAGE5
